Paper: PMC5589584
Gene lists read by software from the paper's tables and supplementary files (Rummagene). Names were converted to human gene symbols, whatever the organism studied; row order is not kept.

Column: oncotarget-08-54331-s003.xlsx-Supplementary_Table_4-Supplementary_Table_4_Target_genes_regulated_by_miR-21-5p_strong_evidence_-_reporter_assay_qRTPCR_WB_using_MiRTarBase_6_0
Caption: approximate 100 target genes that have been validated experimentally to be regulated by miR-21-5p (**Supplementary Table 4**)
Genes (98): AKT2, ANKRD46, ANP32A, APAF1, BASP1, BCL2, BCL6, BMPR2, BTG2, CCL20, CCR1, CDC25A, CDK2AP1, CLU, COL4A1, DAXX, DERL1, DOCK4, DOCK5, DOCK7, DUSP10, E2F1, EGFR, EIF4A2, ERBB2, FASLG, FMOD, GDF5, HNRNPK, HPGD, ICAM1, IGF1R, IL1B, IRAK1, ISCU, JAG1, JMY, LRRFIP1, MAP2K3, MARCKS, MEF2C, MSH2, MSH6, MTAP, MYD88, NCAPG, NCOA3, NFIA, NFIB, NTF3, PCBP1, PDCD4, PIAS3, PLAT, PLOD3, PPARA, PPIF, PTEN, PTX3, RASA1, RASGRP1, RECK, REST, RHO, RHOB, RPS7, RTN4, SATB1, SERPINB5, SERPINI1, SETD2, SIRT2, SMAD7, SMARCA4, SMN1, SOD3, SOX5, SP1, SPRY2, STAT3, TCF21, TGFBI, TGFBR2, TGFBR3, TGIF1, TIAM1, TIMP3, TM9SF3, TNFAIP3, TNFRSF10B, TOPORS, TP53BP2, TP63, TPM1, VEGFA, VHL, WWP1, YOD1
